Paper: PMC9475553
Gene lists read by software from the paper's tables and supplementary files (Rummagene). Names were converted to human gene symbols, whatever the organism studied; row order is not kept.

Column: ADVS-9-2200169-s005.xlsx-Sheet1-Genes_correlated_to_SHF
Caption: genes were derived from GlioVis data portal, based on TCGA_GBM RNAseq dataset (Supplementary Data **5**)  Supplemental Table 5  Click here for additional data file
Genes (1477): SETX RANBP1 GSK3A CSNK1E DEPDC1B PDCD6IP SINHCAF ATG10 PLA2G5 CCDC124 CACNG1 ALDH3A1 EFNA2 TMEM43 KLRC4 RBBP9 MBNL1 ZNF174 GIPC2 METTL27 CNRIP1 B3GNT9 SLC16A4 STEAP2 PPP1R14B TNFSF14 STMN4 CEP68 LRP3 PCGF2 CAV1 SREBF1 FAM120AOS IL6 BCO2 GNA15 KRT7 PPL MAP3K8 FIMP1 LZTFL1 SPOCK2 KPTN CASKIN1 SPATA4 LMAN1 PPIL6 TGFB2 SLC24A1 SLC47A2 ZNF133 SLC41A2 HDHD5 MYCN HPD ARHGAP18 DDO DCC B4GALT4 TLE5 ITGB7 EEF2 NFKB1 TBC1D1 ARHGEF2 CRMP1 SMYD5 PRUNE2 LILRB1 IL15RA EPS15 CAMKK2 KLHL23 TXNDC11 MARK1 ECSIT FSIP1 STMN3 DRC2 GJA1 DMAC2 NHS JHY PLP2 RIPK1 NCF2 CYREN ATP11C GRIA2 TPP1 CLEC2B DYNLT5 RETN GRAP2 FBXO36 IL13RA1 UPK3A PRRX1 SARS2 NUAK2 OTUD4 CREBL2 GSX1 FAP LAX1 BTBD2 GEM SLFN12 CFAP251 SEMA4G AMPD3 RPUSD4 SLIT1 B4GALT2 CASP7 GAD1 SLC18A1 RBM4 RBM4B CPLX1 MBD2 CCND2 GPRIN3 TAFA5 FBXO32 PFN4 DUSP26 ACP6 MPL TGFBR2 FBXL13 FRRS1 HFE RAB3C FANCE DNAH6 RSPH4A CCDC40 UPP1 ZNF300 CCDC122 FOXP3 MICA CMPK1 SDC2 STRN4 SPSB4 DENND2B MYBPH CASP4 LPXN LNP1 PLA2R1 SYNPO DNAJC13 ZC3H12A JPH4 ACVR2A ABCA1 EAF2 CLIP1 DNAJC18 BTBD19 STX3 TEX9 COLEC12 DNAH9 FZD1 RPAIN WWTR1 TMEM145 CFI PTPN7 NLRX1 GNAS VWC2L DMXL1 CHST6 DNAJC3 CELF5 ARPC1B TEDC1 CDC34 MT1A MYBL2 HES5 RAC3 APBA2 MGAT5B DNAJC10 ZBTB12 GSN SLC39A8 TOB1 TRIM28 CTSO APOBEC3C FES POLR2E SPTLC3 SIRT2 ALOX5 SMPD3 GXYLT2 SSX2IP MEX3B SDHAF1 BHLHE40 DIRAS2 VCAM1 YJU2 MPPED2 ODR4 KCTD9 DOK3 SLC16A14 GUSB TRMT2B ZFTA SPATA12 EXPH5 ZNF428 TUBB FAM110B RUFY3 CELF3 OPRD1 ZNF738 DNAAF11 DTX3L FBL ATG4D CSMD1 CADM2 DLGAP1 TSGA10 ZNF800 DDA1 RSPH3 HPS3 SEC61A2 CALCOCO2 TMEM151B MAK GALM CCDC146 EID2 KLF5 IGLON5 SHISA7 ZSCAN2 YBX1 IL1R1 DYRK3 RAB11FIP1 SLC2A10 PODNL1 CSPG5 PLEKHA7 CLDN4 OLIG2 VCL HYDIN CAMK2N2 FMO4 SGTA EPN2 SLC22A17 PYCR1 PTPRQ KCNQ2 ODAD2 ANKRD7 FSCN1 GAPT RIMS4 BICC1 H1-10 NEU4 USP16 ZNF566 CENPV CKMT1B GM2A CAPS GRAMD1A KCNMB1 RSPH1 CYP11A1 CR1 DOCK8 PTGES2 SCRT1 SLC9A4 LOX ARHGDIG APBB2 TSPAN31 COL8A1 TIFA OTUB2 AFF1 SLC25A43 TNFAIP3 GDAP1L1 TXLNB SAMD9L STOM PEMT TMEM132B FER1L5 RASSF9 SLC7A11 CLPP TRPS1 CDK5R2 ARMCX2 DACT3 PARP14 TGOLN2 DSC2 DIAPH2 BYSL IL1A TMEM150A PGGT1B ATXN1 LRRC43 ZEB1 CARD16 TRIM6 DENND2D DOK4 MAST1 COL9A3 DGAT1 MPND TRIM34 CCR1 ERLIN2 ZNF217 DIRAS1 GPR137C CCDC74B STMN1 SPAG17 TMEM232 PRPSAP2 RELB MTCP1 CTSC C6orf141 ZDHHC1 RAB36 CLIP3 KLHDC3 PTGER2 P4HA2 NLRP12 CLCF1 CDS1 GSTA4 DCDC1 CPA4 MAP2 AFP PLAAT5 SELENBP1 KCNIP2 EVC2 TLX1 AHNAK2 ODAD3 WASL LTBP1 PLXDC2 GRB7 ACTR1A FYCO1 CLEC4D MAP2K2 SLC39A6 IL15 TIGD6 RUNX2 MACC1 TRADD MEX3A GNG4 FCGR2A MFAP5 VWA5A PNMA8A PCDHGC4 CYP1B1 HSPB1 NQO1 CTSZ ZFP14 NKD1 MFAP3L MAN2A1 TIMM13 DAP ZNF184 GNG2 CLDN23 SPEF1 IMPA2 CFAP107 EHF ANXA4 TNFAIP2 KITLG EMP3 FZD7 FNDC3B PHF11 CLEC7A DZIP1L COPZ2 IQGAP1 EDC3 ITSN2 PHF21B SYNGR1 NOVA2 EEF1D THOP1 CRTAP SSTR2 STEAP4 ECM2 CYB5D1 S100A4 ANXA1 LAMP2 CHIC1 TACC2 FCGR2C ZDHHC12 TNC TMOD3 MAP1LC3C TAFA1 KLHDC7A MR1 NCEH1 NFKBIZ HOMER2 TLR1 GPR45 RPH3A LRG1 RAPGEF4 TOM1L1 RHOD TTC23L HNRNPL TMEM217 BTC PRMT1 SLC33A1 PIH1D2 TUT7 UBXN10 TCTN2 MAD2L2 PSTPIP2 TTC39B GPS1 PICALM SHF TMBIM1 CCDC88B CTBS CDH7 FCGBP SCNN1A CROT CFAP96 LHFPL2 ESR1 SAMD9 PACC1 MACROD1 ZBTB7B TMC1 TBC1D2B STXBP3 ABCA13 INSM2 TNFRSF9 FAM86B1 ROPN1L GLIPR1 PATZ1 CHCHD6 ST6GALNAC2 PKD1L2 KCNN4 TCTN1 SOX8 AARSD1 DPYD SMC5 ATP7B CYBRD1 ZNF30 LCN2 STEAP3 CHI3L1 COL20A1 EPDR1 DAPP1 CALM3 CEP72 CNPY4 SH3BGR TPPP3 PSORS1C1 F12 DNAI1 ZNF519 ERMAP KDM5B KIF6 FAM76A BLVRB NKAIN1 RCAN1 ZNF22 TTC12 RDH5 FAM86B2 SYP MPST F13A1 DNAJC21 DNAAF8 ITGA2 B3GAT1 MGAT3 SNRNP35 SYNC MFSD8 AGGF1 ANKRD42 ATL1 EFHC1 RASSF8 MBOAT1 HTR1D S1PR3 IFT57 IL2RA PLK3 CYP27C1 LRGUK TNR PTPN22 CKB FOXN2 MOAP1 NEBL BCL3 AGBL2 GPR141 RBM47 SLC12A1 SLC10A3 SCGB1D2 GGCT FOSL1 CFAP263 MVP CD2AP CD44 SLC5A3 NXN SLC35A2 B3GNT2 GPC2 ABTB3 CSPG4 TLR2 LARP4 DNAJB4 PHACTR2 MAP7D3 FXYD6 IL21R HKDC1 LTBP2 FGF14 TWSG1 HAS3 GBP3 ANO6 CD274 CSTA TTC16 ZNF474 COL4A6 RAD51 PARP9 SLA2 PIK3R2 C5orf22 SIRT6 WDR18 VASN RNF19A KIF16B LAMA3 FARSA ZNF286A DRD2 VWA3B FBXO15 EVL SLC17A6 BCS1L RARRES2 EXOSC5 NMI TC2N TREML2 CD200R1 LHFPL1 TRANK1 AGFG2 BCAN C6 NANOS3 BCL10 NTNG2 SLC2A13 HHAT SNTG1 PPP5C C1RL TTC7A MARK4 RTN4R NHLRC3 BACH1 RIPOR3 SBK1 KCNH4 FOXJ1 PAMR1 CCPG1 ADAM9 SETD7 SEZ6L TSFM MDFIC KYNU PRDM5 EGF TIGIT IGSF8 ALDH3B1 FAM110C FAM81B EPCIP WHAMM PARP4 DTHD1 TICAM2 BTBD17 MKNK1 IDH3B RAB3A YAP1 NKAP CADPS2 FAM171A2 UBQLNL LACTB UBD PSD4 RCN1 LRRIQ1 XKRX PDXP GFPT2 HAND2 GPC4 ELMO1 PIK3C2B HOATZ TNFRSF10C FLRT1 TLE2 MLF2 EIF4EBP3 ITGA6 FAM110A NFKB2 RNF122 DNAJC22 BET1 HES6 C2CD2 RSPH10B2 IQCH RAET1G RNF148 TMEFF1 TRIM27 CCDC87 HPS5 ELF5 DYNLT3 CA13 TRIP6 ENOX2 DLEC1 DRC12 FEV MAP1B HLCS TADA1 GALNT5 LRFN1 SP140L TRAF1 CYLD ABHD11 PRR19 CHPT1 ARMH1 ACBD6 PRICKLE3 SPATS2L ANKRD34A AHNAK TSLP MUC1 TMEM59L ATP1A3 JAK2 FBN3 S100A8 PDZK1IP1 SORL1 FOLR1 NRXN2 CHST4 VWA5B1 PBLD CELSR1 SNTB2 GABPB2 CHST8 CCT3 PTPN12 TCF4 MFSD1 F3 TTC9B RAB33A APEX1 BANK1 GPHN PTGR3 KLC1 TMEM270 MRGPRF TCIRG1 ZNF362 P2RY2 UBXN4 VAX2 IQUB AURKB KCTD15 EPHB3 CETN2 LTF UBQLN4 MYCBPAP CAST DNAH5 DDX60 ARMC2 SLC17A9 DDX49 DNAI3 PCBP4 PSTPIP1 SCAMP5 SOAT1 ITGB4 CFAP184 SOX4 CXCL6 PANK4 RBKS SHC1 NOD2 BNC2 CD300E TCEA3 MLLT11 IFT56 HELB SAE1 RORB SHD KHDRBS3 AIFM2 SOX11 GPR84 ARMC7 ACAP1 AMOT KLHL25 TRAF4 ENPP5 MAN1C1 C7orf57 PPP2R5D RBM43 PGRMC2 RHOBTB1 KCNC1 GCNT1 TRIB2 HCN3 CAPN9 ARMC6 MAP3K10 CIBAR2 NWD1 ORM1 ARHGEF7 FKBP15 CIMIP6 SOBP RNF144B EVI5 WDR62 PKD2 VWA3A FSTL1 LMLN STX17 LRRFIP1 RAMP2 BRSK1 HSD3B7 NXPH1 FCGR3A RAP2C SCPEP1 MCTP2 SMARCD1 ACP3 PPT2 SERPINB9 LRRTM2 SERPINA1 ZBTB38 PTGR1 GALNT4 WDR93 USP11 MINDY4 PALLD ESYT1 RPRML AMACR ANXA2 DUS3L SEC23IP PARN SV2A SUCLG2 SLC66A3 RASL10B TNFRSF11B TMEM109 PRSS36 SPPL3 CCR2 DSEL NOVA1 CARD6 ANP32A C3orf52 AGA NPHP1 PTOV1 SCG3 FCGR2B RHCE ZNF74 ADPRH TMCO4 NEUROD1 LATS2 PRPF19 NUP62CL GATAD1 CPT1C LIG3 STX11 TK2 ERBB2 MICALL2 PGAP1 RDH14 TIPARP ARHGAP24 FAM91A1 ALPK3 PTPN2 CD164 CCDC28B NR1I2 ZIC5 SEMA6C PIGV CES3 USP21 ICAM4 MARCO GCDH LIPE ZBTB8B DCBLD2 B4GALT1 DYNLRB2 EFCAB6 HS1BP3 RPS6KA3 F11R PCYT1A NCALD OSBPL3 FXR2 EMB FBLL1 CNTNAP5 SPAG1 NFE2L2 ACCS NKAIN4 CD163 RNASEL LY75 TFE3 KDM1A NKIRAS2 CRHR1 ATL3 TMF1 ABHD15 ARMCX5 SLAIN2 GCNT2 LY96 PRR4 DDIT4L CDCP1 ZNF2 BACE2 CSF3 MGST1 STK3 RAB38 EFHC2 GPR132 CDKN2D PGBD1 MMP15 ACOX2 LSM7 S100A11 S100A10 SSC5D PCIF1 ZNF565 IFT54 MDFI ARHGAP9 RCOR2 SLC25A23 KMO MNDA AGAP2 ZFP36L1 CRB2 RHBDF2 CLIP4 EBF4 ABCD1 TPM3 TIMM50 LCTL LOXL4 MORN1 RPGR SOD2 GRIA4 SYT16 TMEM198 IRF2 ECPAS PKNOX2 NLGN3 DUSP3 ADAMTS12 ICAM1 DUSP8 CCR5 APCDD1L TLCD3B STK38L EIF3L CYP27B1 ULK4 NOD1 ACAA2 TAB2 POGLUT3 SLC35B4 TMEM106A COL4A5 PRRG4 RNF157 DSE KBTBD6 IRAK3 TNFRSF14 ZNF185 RILPL2 FAM151B ZNF675 DRAM1 SUMF1 C5AR1 KRT80 SACK1H DCAF15 APLF SNX22 RIBC1 ZNF250 JAK3 ZMYND10 LRRC4B LRRCC1 SDCBP TMEM138 PIP4K2B NAT1 BMP2K NIPSNAP1 GBE1 UBE2E3 SWAP70 C7orf25 PTPRC COQ10B OPTN TNFAIP8 DBN1 LRRTM3 ABCC3 ICA1 MNX1 TBC1D8B PYGL ABI3BP DTD1 VPS16 LRRC8E PPIC MYL12A CFAP144 FUCA2 CACNG7 DNAH7 LMBR1L CLINT1 PIM1 PODXL2 CCL2 TEKT1 TNFSF13 DNMT3B RTKN PLS3 TLR5 IL18R1 MDH1B GPX8 NLE1 DLL3 KLRC3 MMP16 ZMYND12 XKR7 ECH1 C8orf34 PDCD1LG2 SCRT2 USP25 MYO1G FPR2 SRM SPEF2 ETV1 CHRNA4 EFCAB10 F2RL2 WSCD1 GPR12 ZC3HAV1 GLB1 SOX12 TMEM121 BGLAP KCNJ15 MBD4 SAMD1 ZNF34 RNASE2 ATP2C1 HEBP1 ITGB1 ESYT2 PLAUR C3orf70 REXO2 ATP1A1 ERAP1 SLC12A7 PPP2R1A VPS37D DYNLT4 FAF2 EHBP1L1 MCFD2 TAS1R1 GLB1L BMERB1 CDK4 COL21A1 ALG2 TPRG1 AEBP2 CLEC18B GBA1 NPC2 FGGY SLC7A8 ATP8B4 OMA1 RAD50 GASK1B PIERCE1 MTM1 TMEM160 ZDHHC22 CYBB KCNE1 NOL4 FGFBP3 ANGPT1 ZNF285 FAM120A ANO9 TMEM196 KCNK10 PRR15 IFNAR1 RTKN2 CCDC110 YPEL1 TMEM192 HR PAFAH1B3 PTMS GALNT12 MAP3K1 BCL2A1 PROS1 C5 ARHGAP30 LRRC4 KDSR DNAI7 CCDC89 WIPI1 DHPS TNFRSF11A PLEKHG6 RASEF SH3BP4 CD72 VPS72 SPMIP6 FAM114A1 ADAM11 FHAD1 JPT1 HNF1A RNF135 STAB1 FRS3 SMARCB1 FSD1 CFLAR ELAVL3 SLC24A3 UPRT CSF2RB PDIA5 TMEM200B PRR3 TNFSF4 ZNRF2 MON1A SELL DAB2 HGF SSPN SLMAP FAM131B TBCB PARP3 PRSS23 CDK5R1 RIPPLY2 B3GNT5 RAB27A PLBD1 R3HCC1 PDE4B ANTXR2 VENTX LCA5L ELF4 ZBBX TTC39A KATNAL2 CC2D1B ITGAM CDC25A ORAI3 ATG4A SP100 HNRNPA1 LANCL3 MXRA8 IKBKE NEK11 FOXP1 POLDIP3 NFE2 CMYA5 CXCL3 ANKRD13B PI4K2B ZNF649 CASP8 MME LMO1 CFAP300 MEIS3 SERPINI2 TRPC4AP ANKRD45 DPF1 GNB1L WDR44 SPATA17 PAQR9 LGALS12 TRAP1 ITGB5 SULF1 TMEM26 XG COL14A1 TDO2 KDM2B WDR49 CPD OSMR TLCD4 DOCK2 GCC2 DCAF6 MANEAL RTN2 FHDC1 NPPA SQSTM1 PHLDB2 VNN1 UNC13D MAZ SLFN13 USP53 MTTP BRSK2 DUSP22 TANK ETFDH FGFRL1 SYNPO2 C1S MAP3K2 SPTY2D1 PNPO SBDS DEF6 LRBA ATCAY PDK3 TACC1 SLC30A7 BHLHE41 GCLM STS NOP56 PPFIA3 ZNF821 LCP2 WDR38 IGSF1 SEPTIN5 LAPTM4B PLTP CACNA2D4 NTHL1 SYPL1 CASC3 POLR2F MSN SNX9 BNIP2 MCF2L ZNF253 MET CPNE5 LAIR1 MAPKAPK3 SPART CAPN2 DNASE1L1 CLVS1 CABCOCO1 SYTL3 SENP3 F8 OLIG1 MARCHF9 ARL13B PTCD2 DIPK1B MMD2 MYT1 RNF6 LRIG3 PAPPA POLR1F IKBKB CFAP92 PRDX2 MARCKSL1 SGMS2 PLEKHG1 GBP5 CFB HK3 TMEM67 PAPPA2 FANK1 ADO FNDC5 GK NAMPT EEA1 LYSMD1 MAN1A1 MAF LILRB2 GLRX5 OPCML ETF1 AFAP1L2 BCL7A LINGO1 RNLS STK25 SYAP1 DCDC2 SERPINB1 SLFN5 PLB1 RREB1 KRT23 HIP1R CTTNBP2 AMIGO2 ZNF71 PLEKHJ1 MAST4 ARHGAP4 ACAP3 BCHE OTP UBE2S C17orf100 VAMP3 TRIM62 PLOD2 CTF1 CCNB1IP1 INTU CXCL5 BIRC3 LGALS8 RBMX PTPRS GGT7 CD109 SFT2D2 C1GALT1 ALPK1 VDR NT5DC1 CHRNB2 APOBEC3F HMGB3 KLHL22 CYP4V2 SERPINE1 MYOF TEC OGFRL1 TMPO DNAI4 HEPH RUNDC3A HEXB ROR2 PRDX6 SDC4 TMEM169 ITPRIPL2 HNRNPA0 IFT70A CDH10 ZNF487 PIMREG RTN4RL2 MEF2A IRF5 BDKRB2 ERN2 TLR4 DNAJC25 TAC4 MTMR11 BEX1 ZNF48 PLCD1 TBKBP1 CHD7

Column: ADVS-9-2200169-s003.xlsx-Sheet1-SHF_positively_correlated_genes_with_STAT3_binding_sites_in_the_promoter
Caption: derived from GlioVis data portal, based on TCGA_GBM RNAseq dataset (Supplementary Data 5). The 309**7**  Supplemental Table 7  Click here for additional data file
Genes (19): EPN2 CTTNBP2 ATCAY DCC ANKRD13B APBB2 BRSK2 DLGAP1 ETV1 CSMD1 CNTNAP5 CDK5R2 ELMO1 ACVR2A CDH10 APBA2 DMAC2 CHCHD6 CKMT1B

Column: ADVS-9-2200169-s003.xlsx-Sheet1-Unnamed_1
Caption: derived from GlioVis data portal, based on TCGA_GBM RNAseq dataset (Supplementary Data 5). The 309**7**  Supplemental Table 7  Click here for additional data file
Genes (19): KDM2B MPPED2 KDM5B FHDC1 MAP2 LINGO1 GPHN FGF14 KLHL25 NKAIN1 KCTD15 NCALD KCNK10 KLC1 GAD1 MMP15 MAP3K1 MMD2 LNP1

Column: ADVS-9-2200169-s003.xlsx-Sheet1-Unnamed_2
Caption: derived from GlioVis data portal, based on TCGA_GBM RNAseq dataset (Supplementary Data 5). The 309**7**  Supplemental Table 7  Click here for additional data file
Genes (19): PCIF1 OTP SLC24A3 RPH3A PNMA8A PTPRS SLC2A13 SLC18A1 NOL4 POLR2E RNF122 RAB3C OPCML RAD51 SMPD3 NXPH1 RAPGEF4 RTKN2 PDE4B

Column: ADVS-9-2200169-s003.xlsx-Sheet1-Unnamed_3
Caption: derived from GlioVis data portal, based on TCGA_GBM RNAseq dataset (Supplementary Data 5). The 309**7**  Supplemental Table 7  Click here for additional data file
Genes (10): UBE2E3 ZNF2 VWC2L SPSB4 ZNF675 ZNF285 ZNF566 TMEM169 TACC2 TMEM132B

Column: ADVS-9-2200169-s001.xlsx-Sheet1-Expression_based_on_comparion_of_primary_GBM_vs_Normal
Caption: normal and GBM‐affected brains using the TCGA‐GBM database accessible through UALCAN (http://ualcan.path.uab.edu/; Supplementary Data **1**)  Supplemental Table 1  Click here for additional data file
Genes (20): SH2B2 SHC1 SH2D7 SH2B1 SH2D4B SHC4 SHF SH2D4A SHC3 SH2D3C SH2D6 SHE SHD SH2B3 SH2D1A SHB SH2D5 SH2D3A SH2D1B SH2D2A

Column: ADVS-9-2200169-s008.xlsx-Sheet1-Unnamed_1
Caption: the following analysis. The top 250 candidate genes were derived from MethHC (Supplementary Data **10**)  Supplemental Table 10  Click here for additional data file
Genes (156): GCNT2 SLAIN1 PACSIN1 CACNB2 ZFPM2 ZNF710 EHF BRD4 SMAD3 IQCN SAMD13 ACACA TIAM2 KCNH7 WBP1L NPPA FRMD7 SYNPO WWC3 C1QTNF6 NR1H3 PTPDC1 FAXDC2 ADH4 SLC15A2 GPR158 RIN2 FGD4 SSTR3 TRAF3IP2 KCNAB3 SCG5 CD209 MTMR11 ZNF577 DPP6 TPM4 GGT1 SLC9C1 DSCAM SH3KBP1 VSTM4 SSH3 TNS2 SLC44A2 CMYA5 LTBP1 TAGLN LRRN3 TIMP4 SLC11A2 RAPGEF2 THTPA C4orf51 MID1IP1 MAP2K5 ZNF875 ANGPT2 ANGPTL1 ZNF471 DMPK KIAA0930 EPS15 GPR68 ZBTB20 DGKD NRN1L CALHM5 MAMSTR VGLL4 AGAP2 CBX5 LHX3 MTUS1 SYTL2 KIAA1755 TCF12 PRKCZ DNALI1 BCAR1 SYNJ2 FILIP1 KCTD6 SULT1E1 PRX PLAT SH2D3C PDLIM3 PLEKHG5 LRRTM2 LRRN4CL SSH1 EIF4G1 ELMO1 TMCC1 CLCN3 CFI INSYN2B LCAT ABR CHADL FBXL22 ZIC1 YJEFN3 SPAG9 SHC1 CBFA2T2 CKMT2 OR2T34 PHKG1 LRRC17 SMYD3 DCX AKNA CUL7 SULT1C4 PCDH19 SCRG1 NRIP2 FGF2 HNMT SORBS2 LHX6 SLC25A25 HKDC1 GAS7 GPR75-ASB3 SLC16A4 EXOC3L2 SYNE3 TRAK1 PRELP TMPRSS3 RDH5 B3GALT2 PIK3R1 LSP1 FBXW10 RFLNA ANKRD6 POU3F4 TCAF1 ZCCHC14 MYO18A PALM2AKAP2 RAVER1 EEIG1 GPR75 SPATA2 LPAR6 ZNF606 OR2T3 PAQR6 ITGA7 UTS2B ETS1

Column: ADVS-9-2200169-s002.xlsx-STAT3_targets_human-STAT3_targeted_genes_with_evidence
Caption: transcriptional activity was evaluated in GBM cells by a SIE reporter system used previously.[ 1**9**]  Supplemental Table 9  Click here for additional data file
Genes (83): PIAS3 BIRC5 CD46 IRF1 NANOG PTPN13 SALL4 CHI3L1 CSRP1 ESR2 GFAP ZFP36 FAS MMP2 NOX5 STAT1 PTGS2 LEP FAAH CCND3 MUC4 TP63 AKAP12 CCL2 GAST BCL2 ETV6 PRDM1 NME1 S1PR1 IKBKE SOCS1 IL6 VEGFA CDKN1A CFB TIMP1 FGG PTEN EGFR OPRM1 CDK4 KLF11 TWIST1 MMP7 DNMT1 HSPB1 CISH HAMP HMOX1 TGFB1 JAK2 PPARA MCL1 CCL11 KRT17 FGF2 MYC FOS PSMB5 OSM SHH IL21 TERT STS IFNAR1 HSPA4 FLT3 IL1RN S100A11 HIF1A BCL6 PIM1 CCND1 IL2 SOCS3 F2R MUC1 HGF IL10 JUNB BCL2L1 CRP

Column: ADVS-9-2200169-s006.xlsx-Sheet1-SHF_negatively_correlated_genes_with_STAT3_binding_sites_in_the_promoter
Caption: The 3097 genes with STAT3 binding evidence in the promoter were identified from the STAT3‐23295773‐U**8**  Supplemental Table 8  Click here for additional data file
Genes (49): CAPN2 AHNAK2 BICC1 DNAI1 ABTB3 COPZ2 CYBRD1 B4GALT1 BHLHE40 CELSR1 DIAPH2 CD274 CYLD B4GALT4 CTSZ ANXA4 ABCA13 CREBL2 CAV1 ARL13B CARD6 APCDD1L CCR1 CADPS2 ARMC2 ARHGAP18 ALOX5 CD109 CASP8 AMPD3 ADAMTS12 COL21A1 C6 CTSO COL14A1 AMIGO2 ANXA1 DNAH7 BET1 CHST6 DCDC1 CALCOCO2 CAPN9 ARHGAP24 ABCA1 DAP DNAH5 C1GALT1 ABI3BP

Column: ADVS-9-2200169-s006.xlsx-Sheet1-Unnamed_1
Caption: The 3097 genes with STAT3 binding evidence in the promoter were identified from the STAT3‐23295773‐U**8**  Supplemental Table 8  Click here for additional data file
Genes (49): ESYT2 IRAK3 POGLUT3 ITGA6 LRBA HYDIN ITGA2 DOCK8 RIPOR3 ITGB1 GPR132 LY75 GSN IL15 FGGY EVI5 IL13RA1 GXYLT2 IQCH IL6 IL21R LAMA3 GBE1 JAK2 HHAT CFAP144 F13A1 FSIP1 IKBKE LRGUK GUSB GRAP2 FNDC3B IQUB GFPT2 LTBP1 FBXL13 FOXP1 GASK1B LMLN HTR1D MAF GJA1 ETFDH HPS3 EPS15 FAM114A1 MINDY4 DOCK2

Column: ADVS-9-2200169-s006.xlsx-Sheet1-Unnamed_2
Caption: The 3097 genes with STAT3 binding evidence in the promoter were identified from the STAT3‐23295773‐U**8**  Supplemental Table 8  Click here for additional data file
Genes (50): NAMPT PAPPA SCPEP1 MAN1A1 RBM43 RCN1 PRRG4 RHOBTB1 OMA1 RNF19A MFSD1 RORB MDFIC PSTPIP2 MCFD2 PLXDC2 PTPRQ PLA2G5 PRUNE2 NAT1 NEK11 MAP1LC3C MAN2A1 NMI PAMR1 MYOF RASSF8 PTGR1 NLRP12 PI4K2B MAN1C1 MBD2 RNLS MEF2A MAST4 MFAP5 PTPRC PTPN12 PARP14 MSN RSPH3 PTPN2 PKD1L2 PDCD1LG2 PLOD2 MGST1 OSBPL3 PARN PLEKHA7 PLA2R1

Column: ADVS-9-2200169-s006.xlsx-Sheet1-Unnamed_3
Caption: The 3097 genes with STAT3 binding evidence in the promoter were identified from the STAT3‐23295773‐U**8**  Supplemental Table 8  Click here for additional data file
Genes (43): SP100 STK3 TNFRSF9 SLMAP DNAI4 DENND2B TRANK1 TMEM106A VDR ULK4 SPATA17 SPOCK2 TLR1 SERPINA1 TIGIT WWTR1 STK38L DYNLT5 TWSG1 TOB1 TMCO4 SLC17A9 SLC41A2 ZNF217 WASL ZC3H12A SPART TLR4 ZC3HAV1 UBXN10 TMEM67 SNTB2 ZNF800 TDO2 SETX TNFRSF11B SPATS2L TNFSF14 VWA3B TMOD3 VCL TTC12 SPEF2
